Paper: PMC8907243
Source: Rummagene, which extracts columns of genes from supplementary tables. Genes are given as human symbols even where the study used another organism, and not in the table's order.

Column: 41408_2022_636_MOESM2_ESM.docx-0-Targets
Caption: CyTOF analysis. The Antibody markers and respective metal conjugate are described in Supplementary Table S**1**  Supplementary Tables
Genes (10): CD19, CD27, CD274, CD34, CD38, CD86, LY9, NCAM1, PTPRC, SDC1

Column: 41408_2022_636_MOESM2_ESM.docx-2-Genes
Caption: CyTOF analysis. The Antibody markers and respective metal conjugate are described in Supplementary Table S**1**  Supplementary Tables
Genes (46): ABCG2, ARHGEF6, ARL4C, ASAP2, BIRC3, BLK, CAPN5, CD28, CD74, CDC42BPA, CDKN1C, CES3, CLEC7A, COL18A1, DOK2, DYNC2H1, EPB41L4A, GABRB2, GBP2, HERC5, HLA-DRA, HOMER3, HSPA12A, IFIT3, KCNK1, KIAA1549, LAPTM4B, LGALS3BP, LTBR, NAP1L3, NLRP11, NRSN2, PCLO, PIMREG, PITX1, PLEKHA5, PPDPF, PTPRCAP, RGS1, RND3, RTKN2, SCML1, SOX4, SYNM, TCEAL9, TRIM2
